Paper: PMC4323004
Source: Rummagene, which extracts columns of genes from supplementary tables. Genes are given as human symbols even where the study used another organism, and not in the table's order.

Column: oncotarget-05-12383.pdf-1-C1
Genes (11): C4A, PLAC8, C7, C6, C5, C2, C12orf57, SUPT20H, C3, C9, BBS9
